Source: Rummagene, which extracts columns of genes from supplementary tables. Genes are given as human symbols even where the study used another organism, and not in the table's order.

Genes (965): ABCC2, ABCC6, ACAD11, ACKR4, ACOT1, ACOT2, ACSM2A, ACSM2B, ACSM5, ACTN2, ACTR3B, ACTR3C, ADAMTS12, ADCY2, ADGRL3, ADRA1B, AFF3, AGAP4, AGAP5, AGAP6, AGAP9, AK2, AKR1C1, AKR1C2, ALG10, ALG10B, ALPG, ALPP, AMY1A, AMY1B, AMY1C, AMY2A, ANAPC1, ANKRD11, ANKRD20A1, ANKRD30A, ANKRD30B, ANKRD36, ANKRD36B, ANKRD36C, ANTXR2, ANXA2, ANXA8, ANXA8L1, AP2A2, APOBEC3A, APOBEC3B, APP, AQP12A, AQP12B, ARHGEF18, ARHGEF35, ARHGEF5, ARL17B, ART1, ASAH2, ASAH2B, ASIP, ATAD3A, ATAD3B, ATG10, ATXN1, AUTS2, BCL2L14, BCR, BET1L, BMP8A, BMP8B, BOLA2, BOLA2-SMG1P6, BOLA2B, BRF1, BRSK2, BTNL9, C1QTNF9, C1QTNF9B, C2orf78, C4A, C4B, CA5B, CACNA1C, CACNG7, CADM2, CAMK4, CAPN11, CARD16, CASTOR2, CATSPER2, CBFA2T3, CCDC144A, CCDC200, CCDC6, CCDC74A, CCDC74B, CCL3L1, CCL3L3, CCL4L2, CCZ1, CCZ1B, CD177, CD38, CDC14C, CDH13, CDH7, CDK11A, CDK11B, CDK5RAP2, CDR2, CDRT15, CDRT15L2, CEL, CELA3B, CENPVL1, CENPVL2, CES1, CFC1, CFC1B, CFTR, CGB3, CGB5, CGB8, CHLSN, CHRFAM7A, CHRNA7, CKMT1A, CKMT1B, CLCN5, CLEC18A, CLEC18B, CLEC18C, CLTRN, CNTN5, CNTNAP3, CNTNAP3B, COG5, COL19A1, COL23A1, COL24A1, COL28A1, COL4A1, COL6A6, COLGALT2, CORO1A, COX10, CR1, CROCC, CSAG1, CSAG2, CSAG3, CSH1, CSH2, CSPG4, CT45A1, CT45A2, CT45A3, CT45A5, CT45A6, CT45A7, CT45A8, CT47A1, CT47A2, CT47A3, CT47A4, CT47A5, CT47A6, CT47A7, CT47B1, CT55, CTAG1A, CTAG1B, CTAG2, CTAGE15, CTAGE4, CTAGE6, CTAGE9, CTNNA3, CTRB1, CTRB2, CXorf51A, CXorf51B, CYP21A2, CYP2C19, CYP2C9, CYP2D6, CYP4Z1, CYRIA, DAPL1, DCBLD2, DCDC1, DCLK1, DDT, DDTL, DEFA1, DEFA1B, DEFA3, DEFB103A, DEFB103B, DEFB104A, DEFB104B, DEFB105A, DEFB105B, DEFB106A, DEFB106B, DEFB107A, DEFB107B, DEFB4A, DEFB4B, DENND1B, DHRS4, DHRS4L2, DHX40, DIP2C, DLG2, DLGAP2, DMBT1, DMRTC1, DMRTC1B, DMXL2, DNAH8, DOCK1, DOCK4, DOCK8, DPH7, DPP6, DTX2, DUSP22, ECT2L, EDA, EFL1, EHMT1, EIF3C, EIF3CL, EIF5AL1, ENPP3, EOLA1, EOLA2, EPHA3, EPPK1, ERC1, ERC2, ERVV-1, ERVV-2, ETDA, ETDB, EXD3, EXOC4, EYA1, EYS, F8, F8A1, F8A2, F8A3, FAM120A, FAM120B, FAM120C, FAM153A, FAM156A, FAM156B, FAM185A, FAM20C, FAM236A, FAM236B, FAM236C, FAM236D, FAM25C, FAM25G, FAM86B1, FAM86B2, FAM90A10, FAM90A14, FAM90A22, FAM90A23, FAM90A26, FAM90A8, FAM90A9, FBXL7, FBXW10, FBXW10B, FCGBP, FCGR1A, FCGR2B, FCGR3A, FCGR3B, FFAR3, FLG, FLNC, FOXD4, FOXD4L1, FOXD4L3, FOXD4L4, FOXD4L5, FOXD4L6, FOXO3B, FRAS1, FRG2, FRG2B, FRMPD2, FRMPD4, FTO, GAGE1, GAGE10, GAGE12B, GAGE12C, GAGE12D, GAGE12E, GAGE12F, GAGE12G, GAGE12H, GAGE12J, GAGE13, GAGE2A, GAGE2E, GBA1, GGTLC2, GGTLC3, GNPDA1, GOLGA6A, GOLGA6B, GOLGA6C, GOLGA6D, GOLGA6L1, GOLGA6L10, GOLGA6L22, GOLGA6L4, GOLGA6L6, GOLGA6L9, GOLGA8A, GOLGA8B, GOLGA8F, GOLGA8G, GOLGA8H, GOLGA8J, GOLGA8K, GOLGA8N, GOLGA8O, GOLGA8Q, GOLGA8R, GOLGA8S, GOLGA8T, GON4L, GPAT2, GPC5, GPHRA, GPHRB, GPR42, GPRIN2, GRAP, GRAPL, GSTT4, GTF2H2, GTF2H2C, GTF2I, GTF2IRD2, GTF2IRD2B, GYPA, GYPB, H2AB1, H2AB2, H2AB3, H2AC18, H2AC19, H2BC18, H3-7, H3C14, H3C15, H4C14, H4C15, HBA1, HBA2, HBG1, HBG2, HBM, HBZ, HEATR4, HEPH, HERC2, HIC2, HNRNPCL1, HNRNPCL2, HNRNPH1, HOMER2, HRNR, HSD17B11, HSFX1, HSFX2, HSFX3, HSFX4, HSPA1A, HSPA1B, HYDIN, IDS, IGFN1, IGSF11, IKBKG, IL20RB, IL9R, IMMP2L, INAVA, IPO11, IQSEC3, ISLR2, ISY1-RAB43, ITIH6, KATNAL2, KCNH1, KCNIP4, KCNJ12, KCNJ18, KCNQ5, KCTD5, KIAA1586, KIAA1958, KIF24, KIF27, KIR2DL1, KIR2DL3, KLHDC4, KLHL3, KRABD5, KRT81, KRT86, LAMA2, LCLAT1, LDOC1, LGALS7, LGALS7B, LGALS9B, LGALS9C, LILRA2, LILRA6, LILRB3, LIMS1, LIMS3, LIMS4, LMF1, LMLN, LOC102724197, LPA, LRP2, LRP8, LRRC37A, LRRC37A2, LRRC37A3, LRRC37B, LSAMP, M6PR, MAGEA2, MAGEA2B, MAGEA3, MAGEA6, MAGEA9, MAGEA9B, MAGED4, MAGED4B, MAGI3, MALL, MBD3L2, MBD3L2B, MBD3L3, MBD3L4, MBD3L5, MCTP2, MED12L, MGAM, MGAT5, MICAL3, MLIP, MMP23B, MRGPRX1, MRPL42, MRPS22, MS4A13, MSTO1, MTLN, MTRF1L, MTX1, MUC1, MUC12, MUC20, MUC3A, MUC5AC, MUC6, MUSK, MYCT1, MYLK, MYT1L, NADK, NAIP, NBDY, NBPF1, NBPF10, NBPF11, NBPF12, NBPF14, NBPF15, NBPF19, NBPF20, NBPF26, NBPF3, NBPF4, NBPF6, NBPF9, NCF1, NEB, NEGR1, NOD1, NOMO1, NOMO2, NOMO3, NOTCH2, NOTCH2NLA, NOTCH2NLB, NOTCH2NLC, NOTCH2NLR, NPIPA1, NPIPA2, NPIPA3, NPIPA5, NPIPA7, NPIPA8, NPIPB11, NPIPB12, NPIPB13, NPIPB15, NPIPB2, NPIPB3, NPIPB4, NPIPB5, NPIPB6, NPIPB7, NPIPB8, NPIPB9, NPM1, NPY4R, NPY4R2, NR4A3, NRCAM, NRXN3, NSF, NSUN5, NUDT4, NUDT4B, NUTM2A, NUTM2B, NUTM2D, NUTM2E, NUTM2F, NUTM2G, NXF2, NXF2B, OCLN, ODAD2, OPHN1, OPN1LW, OPN1MW, OPN1MW2, OR11H12, OR11H2, OR1D5, OR2T11, OR2T2, OR2T29, OR2T3, OR2T34, OR2T35, OR2T5, OR3A2, OR3A3, OR4F16, OR4F17, OR4F21, OR4F5, OR4M2, OR4N2, OR5K1, OTOA, OTUD7A, OXCT2, P2RX5, PAGE2, PAGE2B, PARD3B, PARG, PARVB, PCDHGA1, PCDHGA2, PCDHGA3, PCDHGA4, PCDHGB1, PCDHGB2, PCMTD1, PCMTD2, PCSK7, PDCD6, PDE4DIP, PDPK1, PDPR, PDXDC1, PDZK1, PGA3, PGA4, PGA5, PGAP1, PGM5, PGPEP1L, PHC1, PHRF1, PI4KA, PLA2G10, PLEKHB2, PLGLB1, PLGLB2, PMS2, PNMA6A, POLR2J, POLR2J2, POLR2J3, POM121, POM121C, POMZP3, POTEB, POTEB3, POTEE, POTEF, POTEG, POTEH, POTEI, POTEJ, POTEM, PPFIBP1, PPIAL4C, PPIAL4D, PPIAL4E, PPIAL4F, PPIAL4H, PPIP5K1, PPP2R2B, PRAMEF10, PRAMEF13, PRAMEF14, PRAMEF15, PRAMEF18, PRAMEF25, PRAMEF26, PRAMEF33, PRAMEF5, PRAMEF6, PRAMEF7, PRAMEF8, PRAMEF9, PRB1, PRIM2, PRKCA, PRKN, PRMT8, PRR20A, PRR20B, PRR20C, PRR20D, PRR20E, PRR23D1, PRR23D2, PRR5L, PRRC2B, PSG11, PSG5, PSG9, PTPN20, PTPRN2, QTGAL, RAB11FIP3, RAB3C, RAB3IP, RAB43, RABL2A, RABL2B, RAET1L, RAG1, RASA4, RASA4B, RASGEF1C, RB1, RFPL4A, RFPL4AL1, RGPD1, RGPD2, RGPD3, RGPD4, RGPD5, RGPD8, RHCE, RHD, RHOXF2, RHOXF2B, RIMBP3C, RIMS1, RIPK1, RLN1, RLN2, RMND5A, RNF103-CHMP3, RNF115, ROPN1, ROPN1B, RPH3AL, RPL10, RPS9, RRP7A, RSPH10B, RSPH10B2, RSRP1, RUMY1, RUMY2, RUMY3, RUMY4, SAA1, SAA2, SAA2-SAA4, SCART1, SCN5A, SCN8A, SEC22B, SERHL2, SERPINB11, SFI1, SGCD, SH3GL3, SHANK3, SIGLEC11, SIGLEC14, SIGLEC5, SIMC1, SLAIN2, SLC10A7, SLC12A7, SLC25A43, SLC2A14, SLC2A3, SLC35E2B, SLC38A6, SLC71A2, SLC9C1, SLIT3, SLX1B, SMN1, SMN2, SMOC2, SNTG2, SNX30, SNX6, SORCS3, SORD, SP140, SP140L, SPACA5, SPACA5B, SPAG11A, SPAG11B, SPAG16, SPANXA1, SPANXA2, SPANXB1, SPANXC, SPANXD, SPATA31A1, SPATA31A3, SPATA31A6, SPATA31A7, SPATA31D3, SPATA31D4, SPATA31F1, SPDYE13, SPDYE14, SPDYE15, SPDYE16, SPDYE17, SPDYE2, SPDYE2B, SPDYE6, SPDYE8, SPDYE9, SPIN2A, SPIN2B, SPOCK3, SPRN, SPRY3, SRGAP2, SRGAP2B, SRGAP2C, SSU72L1, SSU72L2, SSU72L3, SSU72L4, SSU72L5, SSX2, SSX2B, SSX4, SSX4B, ST3GAL4, STAG1, STIM2, STRC, SULT1A1, SULT1A3, SULT1A4, SV2C, SVEP1, SVIL, SYT15, TAF1, TAF11L10, TAF11L3, TAF11L4, TAF11L5, TAF11L6, TAF11L7, TAF11L8, TAF11L9, TAGLN, TBC1D26, TBC1D28, TBC1D3, TBC1D3B, TBC1D3D, TBC1D3E, TBC1D3G, TBC1D3H, TBC1D3I, TBC1D3K, TBCA, TBCD, TCAF1, TCAF2, TCP11X1, TCP11X2, TECTA, TENM4, TERT, TEX28, TEX29, THOC3, TMEM117, TMEM163, TMEM185A, TMLHE, TNKS, TNXB, TOP3B, TP53TG3B, TP53TG3C, TP53TG3D, TP53TG3F, TPO, TPRX1, TPSAB1, TPSB2, TPST1, TPTE, TRAPPC12, TRIM16, TRIM43, TRIM43B, TRIM49, TRIM49C, TRIM49D1, TRIM49D2, TRIM61, TRIM64, TRIM64B, TRIM73, TRIM74, TRIP13, TTC28, TTC34, TTL, TTLL2, TTN, TUBB8B, TVP23B, TVP23C, TVP23C-CDRT4, TYW1, TYW1B, UACA, UBAP1, UBE2L3, UBE3D, UBTFL1, UGT2B15, UGT2B17, ULBP2, UNC93A, UPK3B, UPK3BL1, UPK3BL2, USP17L1, USP17L10, USP17L11, USP17L12, USP17L15, USP17L18, USP17L19, USP17L2, USP17L20, USP17L21, USP17L22, USP17L23, USP17L24, USP17L25, USP17L26, USP17L27, USP17L28, USP17L29, USP17L3, USP17L30, USP17L4, USP17L5, USP17L7, USP17L8, USP18, USP32, USP40, USP47, UXS1, VCX, VCX2, VCX3A, VCX3B, VIPR2, VKORC1L1, WASF1, WASHC1, WASHC2A, WASHC2C, WDR70, WHR1, XAGE1A, XAGE1B, XIRP2, ZC3H11B, ZNF124, ZNF28, ZNF286A, ZNF417, ZNF443, ZNF451, ZNF468, ZNF492, ZNF587, ZNF587B, ZNF595, ZNF630, ZNF658, ZNF665, ZNF705B, ZNF705D, ZNF705G, ZNF75D, ZNF799, ZNF814, ZNG1A, ZNG1B, ZNG1E, ZNG1F, ZP3
Column: 41586_2023_5895_MOESM3_ESM.xlsx-S9-Table_S9_Genes_that_intersect_IGC_events; 41586_2023_5895_MOESM3_ESM.xlsx-S9-Unnamed_5
Caption: of the alignment of sequence reads, our strategy was assembly driven (Extended Data Fig. **1**)  This file contains Supplementary Tables 1–14

Genes (959): ABCC2, ABCC6, ACAD11, ACKR4, ACOT1, ACOT2, ACSM2A, ACSM2B, ACSM5, ACTN2, ACTR3B, ACTR3C, ADAMTS12, ADCY2, ADGRL3, ADRA1B, AFF3, AGAP4, AGAP5, AGAP6, AGAP9, AK2, AKR1C1, AKR1C2, ALG10, ALG10B, ALPG, ALPP, AMY1A, AMY1B, AMY1C, AMY2A, ANAPC1, ANKRD11, ANKRD20A1, ANKRD30A, ANKRD30B, ANKRD36, ANKRD36B, ANKRD36C, ANTXR2, ANXA2, ANXA8, ANXA8L1, AP2A2, APOBEC3A, APOBEC3B, APP, AQP12A, AQP12B, ARHGEF18, ARHGEF35, ARHGEF5, ARL17B, ART1, ASAH2, ASAH2B, ASIP, ATAD3A, ATAD3B, ATG10, ATXN1, AUTS2, BCL2L14, BCR, BET1L, BMP8A, BMP8B, BOLA2, BOLA2B, BRF1, BRSK2, BTNL9, C1QTNF9, C1QTNF9B, C2orf78, C4A, C4B, CA5B, CACNA1C, CACNG7, CADM2, CAMK4, CAPN11, CARD16, CASTOR2, CATSPER2, CBFA2T3, CCDC144A, CCDC200, CCDC6, CCDC74A, CCDC74B, CCL3L3, CCL4L2, CCZ1, CCZ1B, CD177, CD38, CDC14C, CDH13, CDH7, CDK11A, CDK11B, CDK5RAP2, CDR2, CDRT15, CDRT15L2, CEL, CELA3B, CENPVL1, CENPVL2, CES1, CFC1, CFC1B, CFTR, CGB3, CGB5, CGB8, CHLSN, CHRFAM7A, CHRNA7, CKMT1A, CKMT1B, CLCN5, CLEC18A, CLEC18B, CLEC18C, CLTRN, CNTN5, CNTNAP3, CNTNAP3B, COG5, COL19A1, COL23A1, COL24A1, COL28A1, COL4A1, COL6A6, COLGALT2, CORO1A, COX10, CR1, CROCC, CSAG1, CSAG2, CSAG3, CSH1, CSH2, CSPG4, CT45A1, CT45A2, CT45A3, CT45A5, CT45A6, CT45A7, CT45A8, CT47A1, CT47A2, CT47A3, CT47A4, CT47A5, CT47A6, CT47A7, CT47B1, CT55, CTAG1A, CTAG1B, CTAG2, CTAGE15, CTAGE6, CTAGE9, CTNNA3, CTRB1, CTRB2, CXorf51A, CXorf51B, CYP21A2, CYP2C19, CYP2C9, CYP2D6, CYP4Z1, CYRIA, DAPL1, DCBLD2, DCDC1, DCLK1, DDT, DDTL, DEFA1, DEFA1B, DEFA3, DEFB103A, DEFB103B, DEFB104A, DEFB104B, DEFB105A, DEFB105B, DEFB106A, DEFB106B, DEFB107A, DEFB107B, DEFB4A, DEFB4B, DENND1B, DHRS4, DHRS4L2, DHX40, DIP2C, DLG2, DLGAP2, DMBT1, DMRTC1, DMRTC1B, DMXL2, DNAH8, DOCK1, DOCK4, DOCK8, DPH7, DPP6, DTX2, DUSP22, ECT2L, EDA, EFL1, EHMT1, EIF3C, EIF3CL, EIF5AL1, ENPP3, EOLA1, EOLA2, EPHA3, EPPK1, ERC1, ERC2, ERVV-1, ERVV-2, ETDA, ETDB, EXD3, EXOC4, EYA1, EYS, F8, F8A3, FAM120A, FAM120B, FAM120C, FAM153A, FAM156A, FAM156B, FAM185A, FAM20C, FAM236A, FAM236B, FAM236C, FAM236D, FAM25C, FAM25G, FAM86B1, FAM86B2, FAM90A10, FAM90A14, FAM90A16, FAM90A17, FAM90A18, FAM90A19, FAM90A22, FAM90A23, FAM90A26, FAM90A8, FAM90A9, FBXL7, FBXW10, FBXW10B, FCGBP, FCGR1A, FCGR2B, FCGR3A, FCGR3B, FFAR3, FLG, FLNC, FOXD4, FOXD4L1, FOXD4L3, FOXD4L4, FOXD4L5, FOXD4L6, FOXO3B, FRAS1, FRG2, FRG2B, FRMPD2, FRMPD4, FTO, GAGE1, GAGE10, GAGE12B, GAGE12C, GAGE12D, GAGE12E, GAGE12F, GAGE12G, GAGE12H, GAGE12J, GAGE13, GAGE2A, GBA1, GGTLC2, GGTLC3, GNPDA1, GOLGA6A, GOLGA6B, GOLGA6C, GOLGA6D, GOLGA6L1, GOLGA6L10, GOLGA6L22, GOLGA6L4, GOLGA6L6, GOLGA6L9, GOLGA8A, GOLGA8B, GOLGA8F, GOLGA8G, GOLGA8H, GOLGA8J, GOLGA8K, GOLGA8N, GOLGA8O, GOLGA8Q, GOLGA8R, GOLGA8S, GOLGA8T, GON4L, GPAT2, GPC5, GPHRA, GPHRB, GPR42, GPRIN2, GRAP, GRAPL, GSTT4, GTF2H2, GTF2H2C, GTF2I, GTF2IRD2, GTF2IRD2B, GYPA, GYPB, H2AB1, H2AB2, H2AB3, H2BC18, H3-7, H3C14, H3C15, H4C14, H4C15, HBA1, HBA2, HBG1, HBG2, HBM, HBZ, HEATR4, HEPH, HERC2, HIC2, HNRNPCL1, HNRNPCL2, HNRNPH1, HOMER2, HRNR, HSD17B11, HSFX1, HSFX2, HSFX3, HSFX4, HSPA1A, HSPA1B, HYDIN, IDS, IGFN1, IGSF11, IKBKG, IL20RB, IL9R, IMMP2L, INAVA, IPO11, IQSEC3, ISLR2, ISY1-RAB43, ITIH6, KATNAL2, KCNH1, KCNIP4, KCNJ12, KCNJ18, KCNQ5, KCTD5, KIAA1586, KIAA1958, KIF24, KIF27, KIR2DL1, KIR2DL3, KLHDC4, KLHL3, KRABD5, KRT81, KRT86, LAMA2, LCLAT1, LDOC1, LGALS7, LGALS7B, LGALS9B, LGALS9C, LILRA2, LILRA6, LILRB3, LIMS1, LIMS3, LIMS4, LMF1, LMLN, LOC112267897, LOC647264, LPA, LRP2, LRP8, LRRC37A, LRRC37A2, LRRC37A3, LRRC37B, LSAMP, M6PR, MAGEA2, MAGEA2B, MAGEA3, MAGEA6, MAGEA9, MAGEA9B, MAGED4, MAGED4B, MAGI3, MALL, MBD3L2, MBD3L2B, MBD3L3, MBD3L4, MBD3L5, MCTP2, MED12L, MGAM, MGAT5, MICAL3, MLIP, MMP23B, MRGPRX1, MRPL42, MRPS22, MS4A13, MSTO1, MTLN, MTRF1L, MTX1, MUC1, MUC12, MUC20, MUC3A, MUC5AC, MUC6, MUSK, MYCT1, MYLK, MYT1L, NADK, NAIP, NBDY, NBPF1, NBPF10, NBPF11, NBPF12, NBPF14, NBPF15, NBPF19, NBPF20, NBPF26, NBPF3, NBPF4, NBPF6, NBPF9, NCF1, NEB, NEGR1, NOD1, NOMO1, NOMO3, NOTCH2, NOTCH2NLA, NOTCH2NLB, NOTCH2NLC, NOTCH2NLR, NPIPA1, NPIPA2, NPIPA3, NPIPA5, NPIPA7, NPIPA8, NPIPB11, NPIPB12, NPIPB13, NPIPB15, NPIPB2, NPIPB4, NPIPB5, NPIPB6, NPIPB7, NPIPB8, NPIPB9, NPM1, NPY4R, NPY4R2, NR4A3, NRCAM, NRXN3, NSF, NSUN5, NUDT4, NUDT4B, NUTM2A, NUTM2B, NUTM2D, NUTM2E, NUTM2F, NUTM2G, NXF2, NXF2B, OCLN, ODAD2, OPHN1, OPN1LW, OPN1MW, OPN1MW2, OR11H12, OR11H2, OR1D5, OR2T11, OR2T2, OR2T29, OR2T3, OR2T34, OR2T35, OR2T5, OR3A2, OR3A3, OR4F16, OR4F17, OR4F21, OR4F5, OR4M2, OR4N2, OR5K1, OTOA, OTUD7A, OXCT2, P2RX5, PAGE2, PAGE2B, PARD3B, PARG, PARVB, PCDHGA1, PCDHGA2, PCDHGA3, PCDHGA4, PCDHGB1, PCDHGB2, PCMTD1, PCMTD2, PCSK7, PDCD6, PDE4DIP, PDPK1, PDPR, PDXDC1, PDZK1, PGA3, PGA4, PGA5, PGAP1, PGM5, PGPEP1L, PHC1, PHRF1, PI4KA, PLA2G10, PLEKHB2, PLGLB1, PLGLB2, PMS2, PNMA6A, POLR2J, POLR2J2, POM121, POM121C, POMZP3, POTEB, POTEB3, POTEE, POTEF, POTEG, POTEH, POTEI, POTEJ, POTEM, PPFIBP1, PPIAL4E, PPIAL4F, PPIAL4H, PPIP5K1, PPP2R2B, PRAMEF10, PRAMEF13, PRAMEF14, PRAMEF15, PRAMEF18, PRAMEF25, PRAMEF26, PRAMEF33, PRAMEF5, PRAMEF6, PRAMEF7, PRAMEF8, PRAMEF9, PRB1, PRIM2, PRKCA, PRKN, PRMT8, PRR20A, PRR20B, PRR20C, PRR20D, PRR20E, PRR23D1, PRR23D2, PRR5L, PSG11, PSG5, PSG9, PTPN20, PTPRN2, PWWP4, QTGAL, RAB11FIP3, RAB3C, RAB3IP, RAB43, RABL2A, RABL2B, RAET1L, RAG1, RASA4, RASA4B, RASGEF1C, RB1, RFPL4A, RFPL4AL1, RGPD1, RGPD2, RGPD3, RGPD4, RGPD5, RGPD8, RHCE, RHD, RHOXF2, RHOXF2B, RIMBP3C, RIMS1, RIPK1, RLN1, RLN2, RMND5A, RNF103-CHMP3, RNF115, ROPN1, ROPN1B, RPH3AL, RPL10, RPS9, RRP7A, RSPH10B, RSPH10B2, RSRP1, RUMY1, RUMY2, RUMY3, RUMY4, SAA1, SAA2, SAA2-SAA4, SCART1, SCN5A, SCN8A, SEC22B, SERHL2, SERPINB11, SFI1, SGCD, SH3GL3, SHANK3, SIGLEC11, SIGLEC14, SIGLEC5, SIMC1, SLAIN2, SLC10A7, SLC12A7, SLC25A43, SLC2A14, SLC2A3, SLC35E2B, SLC38A6, SLC71A2, SLC9C1, SLIT3, SLX1B, SMN1, SMN2, SMOC2, SNTG2, SNX30, SNX6, SORCS3, SORD, SP140, SP140L, SPACA5, SPACA5B, SPAG11A, SPAG11B, SPAG16, SPANXA1, SPANXA2, SPANXB1, SPANXC, SPANXD, SPATA31A1, SPATA31A3, SPATA31A6, SPATA31A7, SPATA31D3, SPATA31D4, SPATA31F1, SPDYE13, SPDYE14, SPDYE15, SPDYE16, SPDYE17, SPDYE2, SPDYE2B, SPDYE6, SPDYE8, SPDYE9, SPIN2A, SPIN2B, SPOCK3, SPRN, SPRY3, SRGAP2, SRGAP2B, SRGAP2C, SSU72L1, SSU72L2, SSU72L3, SSU72L4, SSU72L5, SSX2, SSX2B, SSX4, SSX4B, ST3GAL4, STAG1, STIM2, STRC, SULT1A1, SULT1A3, SULT1A4, SV2C, SVEP1, SVIL, SYT15, SYT15B, TAF1, TAF11L10, TAF11L3, TAF11L4, TAF11L5, TAF11L6, TAF11L7, TAF11L8, TAF11L9, TAGLN, TBC1D26, TBC1D28, TBC1D3, TBC1D3B, TBC1D3D, TBC1D3E, TBC1D3G, TBC1D3H, TBC1D3I, TBC1D3K, TBCA, TBCD, TCAF1, TCAF2, TCP11X1, TCP11X2, TECTA, TENM4, TERT, TEX28, TEX29, THOC3, TMEM117, TMEM163, TMEM185A, TMLHE, TNKS, TNXB, TOP3B, TP53TG3B, TP53TG3C, TP53TG3D, TP53TG3F, TPO, TPRX1, TPSAB1, TPSB2, TPST1, TPTE, TRAPPC12, TRIM16, TRIM43, TRIM43B, TRIM49, TRIM49C, TRIM49D1, TRIM49D2, TRIM61, TRIM64, TRIM64B, TRIM73, TRIM74, TRIP13, TTC28, TTC34, TTL, TTLL2, TTN, TUBB8B, TULP4, TVP23B, TVP23C, TVP23C-CDRT4, TYW1, TYW1B, UACA, UBAP1, UBE2L3, UBE3D, UBTFL1, UGT2B15, UGT2B17, ULBP2, UNC93A, UPK3B, UPK3BL1, UPK3BL2, USP17L1, USP17L10, USP17L11, USP17L12, USP17L15, USP17L18, USP17L19, USP17L2, USP17L20, USP17L21, USP17L22, USP17L24, USP17L25, USP17L26, USP17L27, USP17L28, USP17L29, USP17L3, USP17L30, USP17L4, USP17L5, USP17L7, USP17L8, USP18, USP32, USP40, USP47, UXS1, VCX, VCX2, VCX3A, VCX3B, VIPR2, VKORC1L1, WASF1, WASHC1, WASHC2A, WASHC2C, WDR70, WHR1, XAGE1A, XAGE1B, XIRP2, ZC3H11B, ZNF124, ZNF28, ZNF286A, ZNF417, ZNF443, ZNF451, ZNF468, ZNF492, ZNF587, ZNF587B, ZNF595, ZNF630, ZNF658, ZNF665, ZNF705B, ZNF705D, ZNF705G, ZNF75D, ZNF799, ZNF814, ZNG1A, ZNG1B, ZNG1C, ZNG1E, ZNG1F, ZP3
Column: 41586_2023_5895_MOESM3_ESM.xlsx-S9-Unnamed_6
Caption: of the alignment of sequence reads, our strategy was assembly driven (Extended Data Fig. **1**)  This file contains Supplementary Tables 1–14

Paper: PMC10172114 (part 1 of 2)
